Paper: PMC9945440
Gene lists read by software from the paper's tables and supplementary files (Rummagene). Names were converted to human gene symbols, whatever the organism studied; row order is not kept.

Column: supp_079408.122_Supplemental_Table1_RIC2C_Limma_results_V1.xlsx-Sheet1-gene_name
Caption: Supplemental Material
Genes (11): ACO1 ACO2 FAS FPR1 MYH11 PSMC1 PSMC2 PSMC5 PSMD3 RPN1 RPN2
